Source: Rummagene, which extracts columns of genes from supplementary tables. Genes are given as human symbols even where the study used another organism, and not in the table's order.

Genes (8): ATP2A2, BCL2, CCN2, FN1, GAPDH, NPPA, NPPB, PDE5A
Column: pone.0058841.s003.doc-0-Mouse
Caption: SYBR green PCR master mix, Life Technologies. For a list of specific primers see **Table S1**  Sequences of primers and probes used for quantitative real-time PCR. ANP and BNP indicate atrial and brain natriuretic peptide; Bax, Bcl-2 associated X protein; Bcl-2 and Bcl-XL, B-cell lymphoma 2 and extra large; CTGF, connective tissue growth factor; Fas and FasL, Fas receptor and ligand; FN, fibronectin; GAPDH, glyceraldehyde-3′-phosphate-dehydrogenase; PDE5, phosphodiesterase type 5; SERCA2, sarcoplasmic reticulum Ca2+-ATPase 2; and TGF-β1, transforming growth factor-β1.(DOC)  Click here for additional data file

Paper: PMC3601083
